Paper: PMC11430305
Source: Rummagene, which extracts columns of genes from supplementary tables. Genes are given as human symbols even where the study used another organism, and not in the table's order.

Column: 12967_2024_Article_5656.nxml-Table_1-Gene_Symbol
Genes (27): ABCB1 ADORA1 ALOX5 APP CASP7 CDC25A CDK4 CETP CMA1 CPT1A CXCL8 CYP19A1 CYP2C9 ERBB2 HDAC1 MAPK11 MAPK8 MAPKAPK2 MMP1 MYLK NOS3 PARP1 PPIA ROCK1 SRC STAT3 VCP
